Source: Rummagene, which extracts columns of genes from supplementary tables. Genes are given as human symbols even where the study used another organism, and not in the table's order.

Genes (32): ACD, AGR3, ARNT, ASIP, BAP1, CCND1, CDK4, CDKAL1, CDKN2A, CYP1B1, GOLM1, HERC2, IL10, IRF4, KITLG, MC1R, MGMT, MITF, OCA2, POT1, RAD23B, SH3PXD2A, SLC24A5, SLC45A2, TERF2IP, TERT, TMEM38B, TP53AIP1, TPCN2, TYR, TYRP1, ZNF462
Column: genes-16-00857.nxml-Table_1-Gene

Paper: PMC12386090
